Paper: PMC9067680
Source: Rummagene, which extracts columns of genes from supplementary tables. Genes are given as human symbols even where the study used another organism, and not in the table's order.

Column: pgen.1010075.s018.xlsx-uninfected-Unnamed_0; pgen.1010075.s018.xlsx-1_week-uninfected-Unnamed_0; pgen.1010075.s019.xlsx-uninfected-Unnamed_0; pgen.1010075.s019.xlsx-at_necropsy-Unnamed_0
Caption: collected at necropsy and compared to those of uninfected control animals from each strain (**S6**)  Baseline level for 36 cytokines prior to infection.Mean and standard deviation are shown for 28 CC strains as well as two controls (B6 and CBA). See excel sheet.(XLSX)  Click here for additional data file
Genes (20): CCL2, CCL5, CCL7, CXCL10, IFNG, IL10, IL13, IL17A, IL18, IL2, IL22, IL27, IL3, IL31, IL4, IL5, IL6, IL9, LIF, TNF
